Paper: PMC10362065 (part 3 of 3)
Gene lists read by software from the paper's tables and supplementary files (Rummagene). Names were converted to human gene symbols, whatever the organism studied; row order is not kept.

Column: 42003_2023_5124_MOESM3_ESM.xlsx-cluster_14_markers-Unnamed_0
Caption: cells (native microglial cells and infiltrated peripheral macrophages) are featured with hallmark genes of M**1**  Supplementary Data 1
Genes (738): ADGRL2, SEMA5A, MYL9, PMAIP1, DAAM2, CLEC11A, ESAM, MMP2, LOXL2, SLC2A3, PLAU, SNRPD1, ATP1B2, CCL4, TGFBR2, VCAM1, NID2, TBX3, RAI14, PLIN2, MSRB3, CHN1, RGS5, HBEGF, GJC1, MESP1, DNAJB1, GREM1, TGFB1I1, CPVL, ACVRL1, MMP11, VAMP5, CCL26, SLC38A11, PHGDH, LEF1, PTPRC, EREG, ZNF22, PDLIM1, FBLN1, FRZB, CCL4L2, TAGLN, EMP3, NEXN, FCGR2A, MFAP4, HSPG2, SOD3, TXNIP, IER3, CAMK2N1, CD4, SRGN, PLEK, MTUS1, EDNRB, GPR4, CCL18, KRT19, OAS3, CCDC80, C1R, HCST, CCNB1, CST3, EHD2, KCNJ8, TTYH1, CP, EMP1, LAMC1, KCNE4, BAMBI, TAP1, ITGA11, COX4I2, SQLE, MUC1, CCN1, CSAG1, CAVIN1, MT1E, COL11A1, ID3, FXYD6, RBM3, SLIT3, BST2, HOPX, ITGA3, NOSTRIN, TIMP3, KLF6, SCD, OSMR, MAP3K7CL, KLF2, LY6E, CPE, ADAMTS9, MDK, SYNPO2, PLAUR, DDIT4, MAP1B, HLA-DMA, KANK2, PLP1, KRT16, FKBP10, GRN, FAM13C, TPPP3, MCAM, S100A7, MEST, SLPI, LAMA4, IFIT1, PLCG2, CDKN2A, ARID5A, GPM6B, MT1A, FOXC1, BMPR2, GUCY1A2, HIGD1B, LAPTM5, GATA3, PTH1R, CD37, NR4A2, TENT5A, CXCR4, PLOD2, TNFRSF11B, VCL, TUBB, LOX, STRA6, INSIG1, UBE2S, BASP1, VASN, HTRA3, DDR1, MOG, CD69, CAPG, PLAT, MXRA8, HLA-DRA, FLNA, LYPD1, ARHGAP42, SGCB, STMN1, DUSP4, VIM, TCF4, IFI44, B2M, DPYSL3, DUSP2, CKS2, MCM3, MYC, ABL2, C1QB, IGFBP6, ADGRA2, EDNRA, PTGDS, GSTT2B, KRT7, S100A9, PDXK, SNAI2, PLK2, GNG11, EGFLAM, EDIL3, ADGRF5, MT1X, GUCY1B1, HLA-DPA1, CDH6, S100A14, BSPRY, APOL1, RCAN1, CENPV, COL6A1, BMP1, IGFBP7, AGT, PPIC, PDLIM4, ADM, PDPN, CACNA1C, TGFB3, PERP, CFH, BAG3, COPZ2, NES, CPM, SSTR2, FHL2, TGFB1, FOXC2, COL4A1, COXFA4L3, LGALS3BP, COL5A1, SERPINF1, CTSB, SLCO3A1, TGFB2, OGN, PLPP3, DUSP5, FAM241A, FAP, OTUD1, FBLN5, EMILIN1, VCAN, ANGPTL4, EPSTI1, EPCAM, HAPLN2, CSPG4, SMIM3, CCL3L1, ZNF503, COL6A2, FXYD1, SRPX2, RRAS, ISG15, MEF2C, COL4A2, COXFA4L2, PLXDC1, THY1, C1S, ITPRIP, UBE2C, GBP1, ASPN, TFPI2, IFI35, CTSS, CA2, XAF1, NTM, MGP, CXCL2, IGFBP5, CD163, SDC1, TPM1, CREB5, LBH, H1-2, NKG7, CLEC2B, CNN3, RBMS3, TINAGL1, TFPI, LHFPL6, MS4A4A, ZC3HAV1, STING1, ABCC9, INHBA, MYH11, APBB2, EBF2, MBP, JAM3, LMCD1, TIMP4, BCL2, SOX9, AREG, AIF1, NNMT, APOLD1, LZTS1, SPRY1, BATF3, SFN, PDGFRA, OASL, EGFL7, UNC5B, CRISPLD2, BMP2, RRAD, BTG3, FCGR3A, OAS1, EFHD1, CD83, COL8A1, FHL1, MRC2, RARRES2, TNFRSF12A, IL7R, FOXS1, CEBPA, FILIP1L, CD53, IL6, TNFAIP6, IGFBP4, CYGB, C1orf54, TMEM204, ANGPT2, RNASE1, PCDH18, TBX2, UACA, ITGA5, S100B, CTSD, CD248, PLN, ARL4C, PDGFRB, ELN, RBP1, OPTN, CHI3L2, HMGB2, GPNMB, SOCS1, UBE2T, AIF1L, LUM, RGCC, MGLL, YPEL2, APLP1, HSPA6, ACTG2, NFKBIA, MAG, CDC42EP3, S100A8, CDH11, SYNE1, SFRP4, FBN1, NKX6-2, LAMB1, MAP2, ECM2, PCOLCE, ANXA1, CHST2, CSRP2, S100A4, BCL2A1, COL14A1, ZIC1, PRELP, SYNM, S100A10, IFI27, PLAAT4, MYLK, ECM1, POSTN, PIEZO2, NUAK1, MX1, CXCL12, ATAD2, PMP22, TOP2A, TBCC, NRN1, C1QTNF1, GSTA4, MAST4, FAM162B, COL3A1, PLTP, NAMPT, ITGBL1, RBP7, CD14, C7, SULF1, SERPINH1, DLC1, LYPD3, ZEB2, C5AR1, BCAM, FOXD1, EGR4, RGS4, PSMB9, ANP32B, RAB31, DMD, HES1, GPC4, PRKG1, ACP5, NRP1, DIO2, ADIRF, CPXM1, CTNNAL1, LTBP2, APOC1, PODN, EFNA1, PMEPA1, HEYL, MSX1, INPP4B, EGFL6, ENG, COL1A2, CERCAM, PPP1R1B, CD59, IL1R1, DAB2, CYBA, DMKN, EBF1, TF, RGS3, GPX8, LINGO1, APOE, CFD, FCER1G, SPTBN1, PGF, SERPINE1, HLA-F, NID1, PLS3, VSIG4, GADD45A, OLR1, MX2, NDN, C1QC, LRP1, STOM, ZEB1, CCDC102B, MGST1, MS4A6A, NBL1, IGFBP2, PAMR1, MT2A, KLK6, KRT15, CAPS, TMEM176B, IL32, GGT5, TMEM47, CCDC3, TWIST1, BGN, HEY2, ANTXR1, PRSS23, COL6A3, GAL, CEMIP, CRABP2, CCN2, RGS1, AKAP12, CITED2, PLAC9, CCL3, ETS1, SPRY2, CCL2, MS4A7, VGLL3, ITGA7, ISLR, RAMP1, HIC1, TACSTD2, C1QA, GEM, LRRC32, MRGPRF, HTRA1, CALD1, METRN, TYMP, SPARC, TCIM, F2R, APOD, FOXP1, TDO2, F3, RSAD2, CAV1, COL18A1, CLIC3, CALML5, TNS1, ABCA2, ACTA2, EVA1B, DDR2, PCSK1N, S100A6, TPM2, RASD1, NR2F1, PDGFA, CTSK, SUSD2, NDRG1, TRIB1, G0S2, LIN7A, DCN, NT5E, ADAMTS2, DKK3, OAF, IFI6, SMOC2, IFITM1, DCBLD2, HLA-DQB1, PDLIM2, FSTL3, NAP1L1, CD40, SDC2, PDE5A, CORO1A, COL12A1, AXL, JAG1, TSC22D3, IRF7, RCN3, CSF1, FBLN2, COX7A1, IRAG1, EFEMP1, FILIP1, NOTCH3, TIMP1, LAMC3, ARHGAP29, OLFML3, CXCL13, HLA-DRB1, CTSZ, FN1, COL5A2, OLFML2A, ID4, GCHFR, FABP4, KITLG, MYO1B, FXYD5, SELENBP1, CLU, TRIB2, ANXA6, TUBA4A, HLA-DQA1, CKB, CCND2, HSPB8, KIRREL1, COL5A3, HEY1, SCG2, CCND1, S1PR3, ADAP2, HCLS1, SOCS2, SAMSN1, CRABP1, HSPB2, ITM2C, ATP1A2, ADAMTS4, PTP4A3, SOD2, BATF, KRT8, AVPR1A, MAP3K20, HEG1, IFITM3, CSTB, CRYAB, FSTL1, FERMT2, ENPEP, LIMA1, IFIT3, CYP1B1, A2M, MYL4, HSPA5, PXDN, LCN2, ENTPD1, MXRA5, COL1A1, CNN1, CD36, HLA-B, GNLY, MMP9, SPON2, AZGP1, FOSB, FBXO32, FTL, TLE5, STEAP4, ADAMTS1, SPHK1, LGALS1, PHLDA1, LYZ, THBS2, IFIT2, RND3, IGFBP3, CENPF, SAMD9, TIMP2, GBP2, IL1B, SPARCL1, FADS2, CTHRC1, PRRX1, KRT17, TGFBI, HLA-DMB, PDLIM3, GJA4, PHLDA2, IBSP, PRDM1, KLF9, DEPP1, ACAN, SERPING1, SPRY4, TYROBP, CRIM1, CNDP1, HLA-DPB1, C11orf96, CENPW, LAMA2, PTN, CKS1B, CDC5L, LMOD1, MMP19, PLXND1, HMOX1, EFEMP2, GYPC, GBP4, GNG12, UBE2L3, ITGA1, OLFML2B, IFITM2, IFI44L, THBS1, PALM, AKR1B1, MSC, CITED4, SOCS3, EPAS1, S100P, ITGB2, CLDN7, FXYD3, GGH, ARHGDIB, RHOV, KRT18, CD68, NEURL1B, SERPINA5, PAPSS2, S100A1, CXCL1, TUBA1A, WLS, AEBP1, CD74, NPDC1, FJX1, TNFAIP3, RGS16, CAVIN3, HLA-A, CAV2, PPP1R14A

Column: 42003_2023_5124_MOESM3_ESM.xlsx-cluster_15_markers-Unnamed_0
Caption: cells (native microglial cells and infiltrated peripheral macrophages) are featured with hallmark genes of M**1**  Supplementary Data 1
Genes (661): GBP2, COXFA4L2, NTM, BASP1, LCP2, PSMD4, SPTBN1, SPOCK1, HOXD1, PLPP1, PLP1, CTSD, NPTX2, TXNIP, FXYD5, CREB5, RPS6KA2, ITGB2, ACTA2, KCNJ2, BCL2A1, TCN2, NCOA7, FAM181B, RRAD, TGFBI, ATP1B3, UGT8, B2M, PCNA, PTPRC, TECPR2, CD53, CSF1, TYMP, USH1C, IL1B, TUBB4B, ID3, APOC1, HHIP, HEPN1, TYMS, GGH, NNMT, TK1, LCN2, DTNB, FCGR2A, NIPAL4, GJB1, VSIG4, HLA-DMB, CD163, S100P, KRT15, HLA-DQA1, GAL3ST1, PPP1R1B, CD74, ATAD2, FNTB, TIMP3, CDC5L, NDN, PLEK, GLRX, DUSP4, S100A14, BCL2, CORO2B, GALNT15, FOSB, LIPA, CXCR4, CTSZ, NR4A2, NECAB1, TMEM151A, SLC7A14, SGK1, SAMSN1, RCAN1, CXCL8, MICAL3, CNDP1, IFIT3, ANK2, HES6, MS4A4A, SHROOM4, SELENOP, SLC44A1, UPP1, HMOX1, ANGPTL2, CDKN2D, SNX10, DUSP6, C1QC, IGFBP2, DCN, TYROBP, NHERF2, FEZ1, TNFAIP3, SCG5, KRT18, SRCIN1, FABP5, VWA1, SRGN, CLDN7, COL18A1, HLA-DRA, PLCH2, SERPINI1, IL7R, SLCO3A1, GAL, RAB40B, KCND3, CNP, OTUD1, UNC5B, PDK4, CH25H, TACSTD2, ST6GALNAC3, CDKN1C, HEPACAM, LCP1, IFITM2, TMEM98, COLGALT2, TPM1, IL32, KRT8, PTGDS, MYLK, CLDN11, GPRC5B, CALN1, IL18, EREG, NGFR, DUSP15, SPP1, TAGLN, CDKN2A, VWF, GPR183, VASH1, SOX4, GPR37, CD83, CTSL, SLC5A11, LGALS9, FLNA, FILIP1L, THY1, CCN1, ADAMTS1, YPEL2, S100A6, HLA-A, CKB, TMOD2, NAP1L4, CKS1B, SLC6A1, ENO2, VIM, LYPD3, MAPK8IP1, C3, G0S2, SERPING1, ACTN2, ALCAM, LIMA1, PDE4B, LDHB, BATF, SOD2, SCRG1, BIN1, PHYHIPL, EPCAM, AHI1, SF1, CDH2, CARNS1, HLA-DMA, LMTK1, SCARB2, SLAIN1, SOX9, GNAO1, C11orf96, BCAT1, GPNMB, RNASE1, PMP2, GLDN, PLLP, FYN, CLEC2B, KRT17, TNFSF13B, SYNM, ATP9A, CAVIN1, GCHFR, ARHGAP29, STOM, PRNP, MYRF, MAP1B, METRN, CHI3L2, TUBA1A, FAM13C, SEMA7A, SPARCL1, PEX5L, ABL2, APBB2, TM4SF1, TF, CENPF, MCAM, SERPINH1, TAMALIN, TENT5A, KPNA2, FADS2, PTN, CPVL, BLVRB, ABCA2, HAPLN2, TINAGL1, FSCN1, CAPG, NKAIN2, ST18, LYZ, MCM3, FRYL, ELAVL3, FAM43A, S100A8, FAM171A1, UBE2T, CCL4, IER5L, SCG3, SDS, PMP22, KLK6, ID2, FYB1, MS4A7, CST3, KCNMB4, CNTNAP4, CDH19, SLC24A2, RND3, TMEM176B, CLU, CTSS, STMN4, MAL, IFIT2, KAZN, SLC11A1, FGFBP2, COL6A1, ZEB2, COL6A2, FCGRT, HEG1, OMG, MAP3K8, H1-2, CCL2, TAP1, SMAD2, MUC1, CCL3, ZCCHC24, SPRY2, SERPINA5, TOP2A, CDK18, MTUS1, AIF1, CCN2, CFD, S100A9, TIMP2, PPP1R14A, SERHL2, SCD5, PLAAT3, S100A11, PDXK, HLA-DQB1, LARP6, DAAM2, APBA2, ANKS1B, PCDH17, EDIL3, CMTM5, APOD, LAIR1, CERS1, CLIC3, RILPL2, FTL, NDRG1, ACP5, GPM6B, THBS1, SLC1A3, PLAAT4, MT2A, KRT7, TMEM144, NKX6-2, OLR1, BST2, NAV1, SOX10, CA2, DNER, SLPI, S100A16, DDR1, ENPP2, LAPTM5, MOG, RGS1, COL3A1, SYT11, STMN1, TNF, HBEGF, MGP, XAF1, EGLN3, IFI44L, TNFSF10, TIMP1, IFITM3, ZFP36L2, BGN, CD59, HCST, FGF1, TTLL7, TUBA1C, MGST1, CITED2, MAP1A, S100A10, GMFG, CCL3L1, CERCAM, IGFBP7, QDPR, TUBB4A, CD68, LIFR, ANLN, MX1, PFN2, PHGDH, PON2, PLXND1, MOBP, NLRP3, CD151, RASSF2, S1PR5, OLIG2, GPIHBP1, S100A1, INSR, SLC48A1, SOX2, CSTB, S100A4, BSPRY, PTTG1, COL4A1, SGCB, AZGP1, CHADL, CAMK2N1, RHOV, HCLS1, PCDH9, GPR37L1, HCN2, EVI5, SNRPD1, LGI3, CALML5, LGMN, EDN1, ISG15, DNAJC6, TUBA4A, COXFA4L3, TMEM178A, HLA-DPB1, BACE1, FAIM2, CYP27A1, C5AR1, LGALS1, GBP1, PMAIP1, CITED4, TSPAN7, HLA-DRB1, CLDND1, GATA3, JAM3, SCN1B, PRUNE2, MDK, KCTD12, HHATL, NTRK2, C1QA, TNS1, PLIN2, VSTM2B, SQLE, LY6E, TPPP3, DOK2, GNG7, TUBB6, PLCL1, FCGR3A, TCEAL7, TTYH2, GATM, CCL20, PHLDA1, NCAM1, PLTP, CITED1, ADAMTS4, CENPW, FOLH1, PIEZO2, PREX1, MBP, GREM1, PPP2R2B, GJC2, NFIB, CTSC, ITGAX, ADARB2, KRT19, ARL5B, PRR18, TAGLN2, AREG, CRABP2, SOX8, CORO1A, MYL9, TMTC4, TGFB1, NKG7, SERPINE1, TAGAP, OLIG1, FN1, NACAD, FCER1G, SDC1, H4C3, MT3, CCNB1, AMER2, CHST2, LRRC4B, SFN, CAPS, BEX1, DPYSL2, DPYSL5, NFKBIA, ENG, CD14, HLA-DPA1, EMP3, CTSB, EFHD1, COL1A1, PDLIM1, BMP7, AIF1L, RGS3, IRF7, FOXC1, CXCL13, CENPV, LDB3, KIF1A, NR4A3, MESP1, COL1A2, TFF3, GOLM1, SELENBP1, CRABP1, MAPRE3, PAQR4, B3GAT1, APLP1, ARL4C, PTPRD, APOE, FJX1, DUSP2, HSPA5, CRYAB, ERMN, CXCL3, GSN, DLL1, ANXA1, PLPP3, IGFBP4, GRN, TUBB2B, PHLDA2, IFITM1, KIF5C, ARHGDIB, KLF9, S100A7, NEFM, CPM, SLC31A2, PLS3, S100B, PYCARD, FXYD3, GNAI1, PERP, CCL5, RCAN2, GSTA4, LSAMP, KCNJ10, GPD1, TREM2, VAMP2, CXCL2, CD37, FA2H, GRIA2, POU3F1, BCAS1, ICAM1, DLC1, SPARC, HLA-B, SYNE1, TRIB1, PROX1, LAPTM4B, PDIA2, RAPGEF5, BAALC, IFI6, PPIC, FGFR2, C1QB, AK5, COL4A2, PLK2, NOVA1, CCDC88A, HES1, EGR4, MYBL2, TCF4, FBN1, SOCS3, TMEM125, SGMS1, PCDH10, CYP1B1, MMP9, TPM2, PCSK6, PSAT1, DMKN, SLC16A1, BIRC5, CKS2, MAG, MKI67, UCHL1, CYBA, BHLHE40, KRT16, CPPED1, TMC6, SCD, PSMB9, IER3, NKX2-2, HMGB2, IFI27, HAPLN3, TPPP, ACSL1, EGFL7, A2M, CD69, SPOCK3, CNTN2, MYC, MS4A6A, GNLY, PDGFA, GYPC, TSC22D3, PLAUR, ANP32B, HTRA1, KLF6, SNCA, LGALS3BP, RGCC, CCL4L2, FBXO32, CACNA2D1, HLA-F, BHLHE41, MEST, FERMT2, NUAK1, EMP2, BAMBI, NUPR1

Column: 42003_2023_5124_MOESM3_ESM.xlsx-cluster_16_markers-Unnamed_0
Caption: cells (native microglial cells and infiltrated peripheral macrophages) are featured with hallmark genes of M**1**  Supplementary Data 1
Genes (733): IER3, AFAP1L1, ABL2, MSX1, CD93, TIPE1, CLDN5, ABI3, PDLIM1, CTHRC1, NDRG1, SOX18, APLN, CLEC14A, DMKN, TM4SF1, MESP1, FRYL, SLC16A3, INHBB, RAMP3, CD200, SLCO4A1, FGD5, CD37, HBEGF, SERPINH1, SOCS3, HHEX, EDN1, EVI5, CALML5, BAG2, PDLIM4, FILIP1L, SHE, ITIH5, TNF, GAS6, GRB10, HAPLN1, KCNJ2, LCP1, AKAP12, CYB5D2, DUSP6, UCHL1, STING1, CPM, CCND1, DEPP1, GNAS, GCHFR, COL4A2, FADS2, SQLE, CCL5, SLC7A11, GGH, CHI3L2, S100A6, WLS, PDGFB, RUNDC3B, CPE, KLF9, ISG15, LGALS9, FOLH1, POSTN, STC1, GNAI1, RNASE1, RILPL2, CAV2, KRT81, MGP, PPP1R14A, SAMD9, ANXA1, RRAS, GJA4, CCN1, IL32, PXDN, EGFL7, FKBP10, FCGRT, RGS1, CXCL13, PSMD4, MT2A, ITGA2, NRN1, NDRG2, MBP, RND1, BHLHE40, TMEM233, CALCRL, APOL1, PARVB, AZGP1, CTSS, SMAD2, ICAM2, XAF1, PLPP1, CDH5, ADAMTS9, KRT8, KRT7, CD151, TNFRSF10D, FOXF1, CEMIP2, VIM, PDGFA, GPM6B, LPAR6, SLC1A3, MS4A6A, BGN, NPDC1, IFI44, CXCL2, SELP, TGFB1, EMP1, F2RL3, GIMAP5, PLXND1, ARID5A, BCL6B, LY6E, NAV1, SH2D3C, LYZ, NID1, ZEB1, PLAT, CSTB, CXCL1, SPNS2, JAM2, C1orf54, APOC1, NT5E, PEG10, PHGDH, TGM2, PALM, HLA-B, MYL9, PLS3, NUAK1, PLEKHG1, HLA-DRB1, CRYAB, IFI44L, GASK1B, ADGRF5, H1-2, MDK, GJA1, NOVA2, BCAM, ARHGEF15, FSCN1, LIMA1, CNP, UNC5B, STMN1, SOX7, TMEM176B, PTPRB, SRARP, ADGRL2, RND3, STAB1, PALMD, CYYR1, NAMPT, HLA-DQA1, JAM3, S100A16, SNAI1, PERP, S100A4, HRCT1, COL4A1, SULF2, VEGFC, SEMA3F, BIRC5, IGFBP7, SOX17, IL3RA, LRRC32, EFNB2, S100A7, KRT18, PLVAP, CAVIN3, LMO2, S100A1, NID2, TSPAN14, CENPV, GADD45A, HMOX1, CYBA, EMCN, EXOC3L2, CPVL, ABCG2, MCTP1, RUNX1T1, VASH1, HLA-DMB, SDC1, CTSD, TCIM, SELENBP1, FAM110D, KCTD12, TSPAN7, TTYH1, NR4A2, TMEM88, UACA, CD83, FAP, PCDH12, MMP2, IFI6, HLA-DRA, FLT1, KLF2, KLF6, FLT4, GGT5, SNCG, EDNRB, ZNF331, RPS6KA2, PROCR, PTP4A3, THSD7A, ARC, ICAM1, TAP1, NES, MMRN2, BCAT1, SGK1, MOG, STOM, FTL, CD14, ZNF503, C3, GIMAP4, HLA-DPB1, C1QB, PLK2, SPARCL1, LCN2, VWF, HLA-DQB1, S100P, APBB2, C5AR1, NRCAM, IGFBP2, ARL4C, BASP1, LGALS3BP, CFH, AQP1, NPR1, CAMLG, TYMS, HES1, ADAMTS4, NFIB, HAPLN2, DUSP2, SCD, MAST4, TUBA1C, CPNE5, UBE2C, ADCY4, CKS1B, MYCT1, KDR, GFOD1, TLE5, DYSF, MS4A4A, SPTBN1, HOPX, PLXNA2, G0S2, MCAM, ZC3HAV1, PCSK1N, FGFR2, RHOJ, ATAD2, ITGA8, CKS2, S100A8, HEG1, SHANK3, PLOD2, CITED4, SF1, MUC1, GBP2, CCNB1, MGST1, CDK18, CCM2L, HEY1, LIMS2, ITPKC, ACP5, PMEPA1, C1QA, PDE2A, MX1, RASGRF2, FLNA, F2R, SOX9, SLCO2A1, GBP4, IL6, S1PR1, FBLN5, PTGS2, PTPRG, ABCB1, GJA5, SAMHD1, RAB31, SHROOM4, ROBO4, SLPI, VAMP5, CCL18, HLA-DMA, SFN, MT1E, COL8A1, YPEL2, CRIM1, TF, MS4A7, CAV1, SOCS2, RAI14, COL1A1, CAPG, THBS1, PCDH17, ESAM, ETS1, PLAUR, MMRN1, PLCG2, IRF7, FN1, TSPAN18, PLEK, TMEM204, CAVIN1, FERMT2, TEK, GIMAP7, FYN, GPX8, CDA, GSTA4, KANK3, FABP5, FAM43A, FCGR2A, PGF, DLL4, ANGPT2, SPRY4, MAFB, BMP4, NR4A3, FAM107A, SEMA6B, SCN1B, RAPGEF5, IFIT2, GIMAP6, ADAMTS1, ACKR1, COXFA4L3, BLVRB, KRT16, LAYN, NQO1, PAPSS2, DOCK6, BTNL9, EXOC3L1, VCAN, FILIP1, CNN3, CDC42EP3, MTUS1, PREX2, PLLP, ENG, CCN2, PLIN2, COXFA4L2, PODXL, ACKR3, SELE, SLC2A3, RGS3, COL6A2, GBP1, EGR4, ARHGAP29, FOXP1, APLP1, IGFBP3, SCARF1, ECSCR, C11orf96, FAM124B, MEF2C, EVA1B, PRDM1, PLAAT4, IL1B, TAMALIN, MECOM, OLIG1, FAM167B, CORO1A, FAM111A, SORBS2, TK1, GPR183, LAPTM5, AHI1, HLA-DPA1, CCL2, ITGA5, NOTCH4, ITM2A, CLDN7, NHERF2, CFD, GSN, OLR1, TIMP3, BAALC, FZD4, ID1, TIE1, SPP1, TMOD2, LOXL2, KIRREL1, CD59, PDGFD, HSPA12B, NOSTRIN, BSPRY, APOLD1, CLEC2B, PYCARD, CTSC, PRSS23, COL5A2, CAVIN2, SPRY1, GNG12, FBLN2, EFEMP1, OASL, COL18A1, TIMP1, GATA2, CCL4, MFNG, RGS5, KPNA2, RAPGEF4, ITGB2, TGFB1I1, BAG3, SAMSN1, TM4SF18, LHFPL6, INSR, DLC1, FBN1, NOVA1, PLTP, CRABP1, CTSB, PDXK, THBD, IFITM1, COL15A1, PREX1, GAL, LEF1, FCER1G, MAG, LRATD1, CA2, HSPG2, ID2, ANGPTL2, HECW2, TSHZ2, TINAGL1, ENTPD1, RGS2, CENPF, IFITM2, ERG, CDKN2A, PLSCR4, BEX5, PHLDA2, CD34, TPM2, CXCL8, TMEM255B, VCAM1, GLRX, LAMA4, SDS, LAMB1, ACVRL1, LRRC8A, SPARC, S100A11, EFEMP2, STC2, TCF4, PLP1, LGMN, CD53, TP53I11, SERPINA5, CEBPA, MMP9, CDH11, CYTL1, RHOV, SHC2, BCL2A1, FLI1, SERPINE1, APOE, FCGR3A, CNDP1, LDB2, FJX1, GIMAP1, CD163, KANK2, TNFSF13B, B2M, DIPK2B, GNG11, GIMAP8, KLK6, KRT15, IFITM3, NRP2, PRCP, CSRP2, ADIRF, TCN2, UPP1, CTNNAL1, DUSP5, GPIHBP1, MYC, HCST, STARD4, TBCC, LMCD1, HSPA6, FKBP1A, GABRD, KRT17, LYPD3, C1orf162, GALNT18, FCN3, EFNA1, SYNPO, FAM241A, RASIP1, CCL20, ARHGDIB, PECAM1, PMAIP1, SLC25A37, HSPA5, UBE2T, CX3CL1, ADAMTS5, RFLNB, JAG1, DCHS1, TFPI, MSRB3, AIF1, RAMP2, GMFG, CENPW, KCNE3, MYO1B, EPAS1, PTTG1, QDPR, SOX4, NKG7, ADGRA2, SERPINB1, AREG, TYMP, BMPR2, DAB2, ADAMTSL2, KRT19, NAP1L1, CD68, C2CD4B, ITPRIP, CD74, NUPR1, CCL3, ALPL, COX7A1, HLA-A, CXCL12, EPCAM, S100A14, IFI27, CD40, RGCC, HYAL2, CAPS, CRABP2, C1QC, MAP1B, TUBA4A, ESM1, ID3, NKX6-2, CTSL, S100A9, NRP1, FHL1, APLNR, ACE, HTRA1, RPGR, RGS16, GATA3, CITED2, S100B, TSC22D3, LBH, WWTR1, FXYD3, VCL, CPLX1, SOD2, CNKSR3, RBMS3, VSIG4, NNMT, EREG, PPP1R1B, TESC, TACSTD2, ITGB4, CCL4L2, ADGRL4, IFIT1, CDC5L, GPNMB, FXYD5, CKB, TYROBP, TGFBR2, SELENOP, CD320, ELN, CCL3L1, TNFAIP2, GPR4, ALCAM, NMB, ITGA10, IFIT3, IGFBP4, ADM, MGLL, CALD1, DDR1, VWA1, FSTL1, ZFP36L2, ITGA1, PON2, ITGA6, TNFRSF4, LDHB, TENT5A, A2M, PLPP3

Column: 42003_2023_5124_MOESM4_ESM.xlsx-source_data_Fig_7a-Ligand
Caption: data is available in the NCBI Gene expression Omnibus database (GEO) with accession number GSE**2**  Supplementary Data 2
Genes (30): LAMA2, LAMB2, HSPG2, COL1A1, COL6A2, CXCL12, PTN, MDK, ANGPTL4, CADM1, COL6A3, AGRN, THBS1, LAMA5, TNFSF12, THBS2, COL1A2, COL4A1, LAMB1, FN1, MPZL1, LAMA4, CD99, ADGRE5, GRN, COL4A2, LAMC3, LAMC1, SPP1, COL6A1

Column: 42003_2023_5124_MOESM4_ESM.xlsx-source_data_Fig_7a-Receptor
Caption: data is available in the NCBI Gene expression Omnibus database (GEO) with accession number GSE**2**  Supplementary Data 2
Genes (13): NUCLEOLIN, CD47, SDC1, CXCR4, SDC4, DAG1, MPZL1, SORT1, CD55, CD44, TNFRSF12A, CD99, CADM1
